Gene lists read by software from the paper's tables and supplementary files (Rummagene). Names were converted to human gene symbols, whatever the organism studied; row order is not kept.

Genes (7): TNFRSF13C PTGS2 TNFRSF13B TNFSF13B CCL2 IL6 TNFRSF17
Column: emm20134a.nxml--Gene_name; emm20134a.pdf-0-Unnamed_0
Caption: for 15 s and 60 °C for 1 min. Oligonucleotide primers are listed in **Table 1**  Gene-specific primers used for RT-PCRBAFFβ-ActinLeptinAdiponectinMCP-1COX-2IL-6HaptoglobinBAFF-RBCMATACI

Paper: PMC3584662
